Gene lists read by software from the paper's tables and supplementary files (Rummagene). Names were converted to human gene symbols, whatever the organism studied; row order is not kept.

Genes (1039): AAMP ABCC12 ABCG1 ABCG2 ABHD12 ABHD14A-ACY1 ABR ACCS ACER3 ACOT12 ACTB ACTL7A ACY1 ADCY7 ADGB ADGRE3 ADGRF4 ADGRG1 ADGRL2 ADGRV1 AFDN AGAP1 AGBL4 AGO2 AGTPBP1 AIRIM AK8 AKAP1 AKAP13 AKAP3 AKAP8L AKAP9 AKR7A2 ALDH3B1 ALDH7A1 ALG8 ALKAL2 ALOX15 AMBP AMOTL2 AMPD2 AMPD3 AMT AMZ2 ANAPC11 ANKHD1 ANKRD11 ANKRD30B ANKS3 ANKZF1 ANXA2 AOC3 AP2A1 AP2B1 AP4M1 AP5Z1 APEX1 APOBEC3B APOC1 AQP2 AQP7 AREL1 ARF3 ARHGAP15 ARHGAP17 ARHGAP24 ARHGAP26 ARHGAP33 ARHGDIG ARHGEF3 ARHGEF38 ARTN ASAH1 ASB5 ASH1L ASIC1 ASIP ASPH ATF2 ATF3 ATG16L1 ATG4B ATG9A ATP5F1A ATP6AP1 ATP6V0D2 ATXN2 ATXN2L ATXN3 AVIL AXDND1 B3GALNT1 BACE1 BACE2 BATF2 BBS10 BBS9 BCAP29 BCL2L12 BCLAF1 BCS1L BECN1 BEST3 BHLHE23 BID BLCAP BLTP1 BMF BMPR2 BNC2 BOC BRCA1 BRD8 BRME1 BSND BTBD7 BTD BTN2A2 BTN3A3 BUD23 C11orf65 C11orf91 C1QL3 C1QTNF7 C1S C1orf162 C20orf204 C2CD4A C3 C4BPA C5orf63 C7orf78 CACNA1I CADM1 CALY CAMK2D CAPN5 CAPSL CARF CASKIN2 CASP10 CASP7 CC2D2B CCAR1 CCDC106 CCDC137 CCDC144A CCDC149 CCDC163 CCDC18 CCDC40 CCHCR1 CCNB1IP1 CCNG2 CCNJ CCNY CCT3 CD164L2 CD200R1 CD44 CD5 CD74 CD82 CD8A CDCA7 CDIN1 CDK15 CDK7 CDKL3 CDNF CELF6 CEP120 CEP63 CEP68 CETN3 CFAP299 CFAP300 CFAP52 CFAP61 CHADL CHCHD10 CHCT1 CHMP7 CHN1 CHPF2 CHTF18 CIBAR1 CIRBP CITED1 CLCN2 CLDN10 CLDN7 CLN3 CLN8 CLTCL1 CLYBL CMC1 CMC2 CMTM8 CNN3 CNOT6L CNP COG2 COL6A3 COPRS COQ10A CORO1A CORO1C CORO2B CPEB4 CPNE1 CPSF1 CREM CRISPLD2 CRYZL1 CS CSAD CSNK1G1 CSNK2A1 CT47B1 CTAG1A CTH CTSA CUL9 CUX1 CXCR3 CYB5R2 CYP2U1 DAG1 DAPK3 DAXX DBI DBNL DCAF12L1 DCAF13 DCDC2C DCLRE1B DDOST DDX19B DDX24 DDX43 DENND1A DENND2B DEPDC5 DEUP1 DGCR8 DGKA DGKD DGLUCY DHODH DHRS9 DHX8 DISC1 DLG4 DMTN DNAAF4 DNAI7 DNAJA4 DNAJB1 DNAJB5 DNAJC15 DNMT1 DOC2A DOCK4 DOK4 DPAGT1 DPF3 DRC3 DTNA DTNB DYM DYNC1I1 DYNC2I2 EBF1 EBPL ECHDC1 ECSIT EEF1AKMT1 EFCAB12 EFEMP1 EFHC1 EGLN2 EHD1 EIF2B3 EIF5B EIPR1 ELANE ELAPOR1 ELP3 ELP4 EMC1 EMC10 EMC3 EMILIN3 ENC1 EPB41 EPB41L3 EPHA4 EPN2 ERAP2 ERC1 ERGIC1 ERMARD EXOC7 EXOG FABP7 FADS1 FADS2 FAIM FAM111A FAM135A FAM177A1 FAM227B FAM237B FANCD2OS FANCI FAR2 FARP1 FASTKD4 FAT4 FBLN7 FBXO25 FBXO3 FBXO8 FCER1G FCHSD2 FEM1B FERMT3 FHL1 FHL5 FIG4 FKBP5 FKBP8 FLT1 FMO5 FNDC8 FOXB2 FPR2 FTH1 FTO FUT8 G6PD GABBR1 GABRA4 GALNT10 GANAB GAPT GATA3 GCDH GCFC2 GCNA GCNT2 GDF5 GDPD5 GET1-SH3BGR GIGYF2 GLI1 GLRX2 GNAO1 GNG2 GNPAT GOLM2 GPD1L GPER1 GPR132 GPR155 GPR161 GPR183 GPRASP3 GPS1 GRIN2A GRK6 GRM5 GSR GSS GSTK1 GSTM2 GTF2F1 GTF2IRD2 GUCY1B1 GVQW3 HACD3 HBE1 HDAC8 HDAC9 HDC HECTD1 HERPUD2 HEXD HFE HID1 HIKESHI HMG20A HNRNPH1 HNRNPM HOATZ HOXB3 HOXB8 HOXD8 HSFX3 HSP90AA1 HTD2 IAH1 ICA1L ID2 ID4 IFITM5 IFNA5 IFNGR1 IFRD1 IFT122 IGDCC3 IL15 IL17RE IL22 IL40 IL6R IL6ST IMMP2L IMP3 IMPDH1 INHBA INPP1 INPP4B INPP5A INPP5J INTS6 IPO5 IQGAP1 IQSEC2 IRAK1BP1 IRF5 IST1 ISYNA1 ITGAX ITIH4 JADE1 JMJD7 JUP KAT6A KAT6B KCNAB1 KCNC1 KCNH1 KCNIP2 KCNMA1 KCTD1 KDM4C KIAA0319L KLC4 KLF1 KLHL2 KRT12 KRT24 KRT27 KRTAP21-3 KTN1 LAMA3 LAT LCA5L LDHA LEAP2 LEPROT LETM2 LFNG LGALS4 LGMN LHFPL4 LIG3 LIMS2 LIN7A LINS1 LIPH LMBRD1 LOC102724023 LOC112694756 LOXL2 LPAR2 LRCH1 LRRC27 LRRC3C LRTOMT LSM1 LTBP4 LTO1 LUC7L2 LYRM1 LYVE1 LZTR1 MADCAM1 MAFK MAGI2 MAGIX MAN1C1 MAP3K3 MAP4 MAP4K4 MAPK10 MAPK8 MAPKAP1 MAPKAPK5 MAST4 MATK MATN2 MC1R MCMDC2 MDGA1 MDH1 MDM4 MECP2 MEF2C MEIG1 MEIS3 MELK METTL15 METTL26 MFSD11 MGAM MGAT1 MGST1 MGST3 MIA MIGA1 MKNK2 MPP2 MREG MRGPRX2 MROH6 MRPL39 MRPS17 MRPS22 MSL3 MSRB1 MST1 MTA3 MTFR1 MTIF3 MTMR7 MUC1 MYADM MYB MYEF2 MYH7B MYL3 MYO1A MYOD1 MYOM2 N4BP2L2 NAA60 NACA NAGPA NAP1L5 NAPA NARS1 NASP NAV2 NBPF14 NBPF19 NBPF26 NCKAP5 NCR1 NCR3 NDUFA10 NDUFV1 NEK6 NELL2 NFE2L2 NFIA NFIB NFS1 NGEF NHLRC1 NME3 NOXO1 NPIPB11 NPIPB4 NPRL3 NR0B2 NR3C1 NRG1 NRN1 NSD1 NSMCE2 NT5C1B NTN4 NUP214 OBP2A ODC1 OGA OGDH OGG1 OR10A3 OR10J1 OR2AG2 OR4N4C OR4X2 OR5A2 OR5AS1 ORC5 OSBP2 OSCAR OSGEPL1 OTOR OTUD6A P2RX2 PABIR3 PACRGL PAK4 PARD6B PAX6 PBRM1 PC PCBP3 PCSK2 PCYT1A PDCD6 PDE10A PDE4D PDE6A PDGFRA PDP1 PEMT PER1 PERM1 PFKM PHF21A PHF23 PHGDH PICK1 PIGA PIGN PIGT PIN1 PINLYP PISD PITPNA PITX2 PKD1L1 PLAT PLAUR PLCB2 PLCD4 PLEKHG7 PLK5 PLN PLS1 PLXNC1 PMEL PMP22 PNPLA4 PNPLA6 PNPO PODNL1 POLD1 POLG POLR1C POLR1D POPDC2 POR PPAN-P2RY11 PPARD PPARGC1B PPFIBP2 PPP1R26 PPP1R9A PPP2R5E PPP6R2 PPT1 PRAM1 PRDM10 PRICKLE1 PRKACB PRKAG1 PRKAR1B PRKCH PROS1 PRPF39 PRRT2 PRRT4 PSD3 PSEN1 PSME3 PSME3IP1 PTBP1 PTGES3L-AARSD1 PTGIR PTPN21 PTPN7 PTPRC PTPRS PTRH1 PUS1 PWWP3A PYCARD PZP QTMAN RAB6B RABGAP1L RABL2B RAD17 RAD50 RAD54L RALY RAMP1 RASA4B RASSF1 RB1CC1 RBBP4 RBMY1A1 RCAN3 RCC1L RCL1 RFX2 RGS12 RGS6 RHOC RHOH RIMBP2 RINL RMDN3 RMP24 RNASEH2B RNF121 RNF13 RNF130 RNF14 RNF151 RNF31 RNF32 RNF38 RNH1 RNPC3 ROCK2 ROPN1 RPGRIP1 RPL36 RPL7 RPS3A RPS6KA1 RPS6KA3 RPS6KB1 RTBDN RTN3 RUFY3 RUNX1T1 RXFP1 S100A8 S1PR1 SAA2 SAMD14 SAP25 SATB1 SCAF8 SCAPER SCARB2 SCN1A SCN5A SCP2 SCRN1 SCT SCYGR1 SDK1 SEC11A SEC23B SELENON SELENOT SEPTIN8 SERPINA3 SERPINB2 SERPINC1 SERPIND1 SESN3 SETD7 SFI1 SFTPC SGCE SGMS2 SH2D3A SH2D7 SH3BGR SH3KBP1 SH3YL1 SHMT2 SIRAL2 SKIC8 SKIL SKP1 SLAIN1 SLC11A2 SLC19A1 SLC22A1 SLC25A22 SLC26A2 SLC26A6 SLC27A3 SLC29A2 SLC30A6 SLC30A7 SLC35A2 SLC44A3 SLC48A1 SLC49A3 SLC6A8 SMAD1 SMARCA2 SMARCAL1 SMG9 SMIM32 SMIM44 SMPD4 SNAP23 SNRPA1 SNRPD3 SNTN SNX27 SNX8 SON SORT1 SP140 SP2 SPATS2 SPC24 SPG7 SPHK1 SPIN3 SPINT2 SPIRE1 SPMAP1 SPON2 SPPL2B SQSTM1 SRARP SRPK3 ST3GAL3 ST7 STAC3 STAG1 STAP2 STARD6 STAT3 STAU2 STK38L STON1-GTF2A1L STPG4 STRADA STRBP STX4 SUCLA2 SUGCT SUGP1 SULT1B1 SULT1C2 SUMF2 SUN3 SYCE3 SYN3 SYNE2 SYNE4 TAF8 TAFA3 TAP2 TARS1 TARS2 TASP1 TBC1D1 TBC1D14 TBC1D2 TBC1D31 TBC1D5 TBCD TBX18 TCF7 TCP10L TCTN1 TDRD10 TDRD6 TEKT3 TERF2IP TEX14 TEX264 TFG TFIP11 TFR2 THOP1 THRB TIPARP TLE3 TLX2 TM7SF2 TM9SF1 TM9SF2 TMBIM1 TMBIM6 TMDD1 TMEM143 TMEM151A TMEM175 TMEM184A TMEM196 TMEM225B TMEM233 TMEM237 TMEM37 TMEM45B TMEM67 TMEM91 TMPRSS5 TNFRSF13C TNFRSF17 TNNT2 TNS3 TOMM5 TPCN2 TPH2 TPM3 TPRX1 TPST2 TRAP1 TRDMT1 TREX2 TRIM13 TRIM14 TRIM16 TRIM17 TRIM4 TRIO TRIQK TROAP TRPV1 TSC1 TSC22D1 TSKS TSPAN2 TSSC4 TSSK4 TTBK2 TTC13 TTC23L TTC39A TTN TUBA8 TUBB2B TUBB3 TUBGCP2 TVP23C-CDRT4 TYMP TZMP1 UBAP2L UBE2D3 UBE2F UBE2I UBL7 UCHL5 UFD1 UGP2 UGT2B7 UNC13B UPP1 USF1 USP13 USP21 USP32 USP6NL UTP15 UTY VOPP1 VPS35L VPS37B VPS8 VSTM2A WARS1 WDR13 WDR27 WDR33 WDR45 WFDC10B WLS WNT3 WNT7B WSB1 YIPF1 YIPF2 YIPF3 YPEL5 YTHDF3 ZBTB14 ZBTB18 ZC2HC1B ZC4H2 ZCCHC7 ZCCHC9 ZDHHC16 ZFAND6 ZFPM1 ZFTRAF1 ZFX ZFYVE16 ZMYM6 ZNF10 ZNF100 ZNF101 ZNF133 ZNF17 ZNF19 ZNF208 ZNF212 ZNF260 ZNF283 ZNF286A ZNF3 ZNF302 ZNF326 ZNF331 ZNF382 ZNF397 ZNF407 ZNF43 ZNF451 ZNF502 ZNF506 ZNF527 ZNF529 ZNF559 ZNF561 ZNF610 ZNF611 ZNF615 ZNF682 ZNF707 ZNF735 ZNF74 ZNF785 ZNF791 ZNF800 ZNF83 ZNF839 ZSCAN29 ZSCAN32 ZYG11B
Column: ADVS-12-e12385-s012.xlsx-mRNA_UV_cluster_3-gene_id

Genes (1029): AAMP ABCC12 ABCG1 ABCG2 ABHD12 ABHD14A-ACY1 ABR ACCS ACER3 ACOT12 ACTB ACTL7A ACY1 ADCY7 ADGB ADGRE3 ADGRF4 ADGRG1 ADGRL2 ADGRV1 AFDN AGAP1 AGBL4 AGO2 AGTPBP1 AIRIM AK8 AKAP1 AKAP13 AKAP3 AKAP8L AKAP9 AKR7A2 ALDH3B1 ALDH7A1 ALG8 ALKAL2 ALOX15 AMBP AMOTL2 AMPD2 AMPD3 AMT AMZ2 ANAPC11 ANKHD1 ANKRD11 ANKRD30B ANKS3 ANKZF1 ANXA2 AOC3 AP2A1 AP2B1 AP4M1 AP5Z1 APEX1 APOBEC3B APOC1 AQP2 AQP7 AREL1 ARF3 ARHGAP15 ARHGAP17 ARHGAP24 ARHGAP26 ARHGAP33 ARHGDIG ARHGEF3 ARHGEF38 ARTN ASAH1 ASB5 ASH1L ASIC1 ASIP ASPH ATF2 ATF3 ATG16L1 ATG4B ATG9A ATP5F1A ATP6AP1 ATP6V0D2 ATXN2 ATXN2L ATXN3 AVIL AXDND1 B3GALNT1 BACE1 BACE2 BATF2 BBS10 BBS9 BCAP29 BCL2L12 BCLAF1 BCS1L BECN1 BEST3 BHLHE23 BID BLCAP BLTP1 BMF BMPR2 BNC2 BOC BRCA1 BRD8 BRME1 BSND BTBD7 BTD BTN2A2 BTN3A3 BUD23 C11orf65 C11orf91 C1QL3 C1QTNF7 C1S C1orf162 C20orf204 C2CD4A C3 C4BPA C5orf63 CACNA1I CADM1 CALY CAMK2D CAPN5 CAPSL CARF CASKIN2 CASP10 CASP7 CC2D2B CCAR1 CCDC106 CCDC137 CCDC144A CCDC149 CCDC163 CCDC18 CCDC40 CCHCR1 CCNB1IP1 CCNG2 CCNJ CCNY CCT3 CD164L2 CD200R1 CD44 CD5 CD74 CD82 CD8A CDCA7 CDIN1 CDK15 CDK7 CDKL3 CDNF CELF6 CEP120 CEP63 CEP68 CETN3 CFAP299 CFAP300 CFAP52 CFAP61 CHADL CHCHD10 CHCT1 CHMP7 CHN1 CHPF2 CHTF18 CIBAR1 CIRBP CITED1 CLCN2 CLDN10 CLDN7 CLN3 CLN8 CLTCL1 CLYBL CMC1 CMC2 CMTM8 CNN3 CNOT6L CNP COG2 COL6A3 COPRS COQ10A CORO1A CORO1C CORO2B CPEB4 CPNE1 CPSF1 CREM CRISPLD2 CRYZL1 CS CSAD CSNK1G1 CSNK2A1 CT47B1 CTAG1A CTH CTSA CUL9 CUX1 CXCR3 CYB5R2 CYP2U1 DAG1 DAPK3 DAXX DBI DBNL DCAF12L1 DCAF13 DCDC2C DCLRE1B DDOST DDX19B DDX24 DDX43 DENND1A DENND2B DEPDC5 DEUP1 DGCR8 DGKA DGKD DGLUCY DHODH DHRS9 DHX8 DISC1 DLG4 DMTN DNAAF4 DNAI7 DNAJA4 DNAJB1 DNAJB5 DNAJC15 DNMT1 DOC2A DOCK4 DOK4 DPAGT1 DPF3 DRC3 DTNA DTNB DYM DYNC1I1 DYNC2I2 EBF1 EBPL ECHDC1 ECSIT EEF1AKMT1 EFCAB12 EFEMP1 EFHC1 EGLN2 EHD1 EIF2B3 EIF5B EIPR1 ELANE ELAPOR1 ELP3 ELP4 EMC1 EMC10 EMC3 EMILIN3 ENC1 EPB41 EPB41L3 EPHA4 EPN2 ERAP2 ERC1 ERGIC1 ERMARD EXOC7 EXOG FABP7 FADS1 FADS2 FAIM FAM111A FAM135A FAM177A1 FAM227B FAM237B FANCD2OS FANCI FAR2 FARP1 FASTKD4 FAT4 FBLN7 FBXO25 FBXO3 FBXO8 FCER1G FCHSD2 FEM1B FERMT3 FHL1 FHL5 FIG4 FKBP5 FKBP8 FLT1 FMO5 FNDC8 FOXB2 FPR2 FTH1 FTO FUT8 G6PD GABBR1 GABRA4 GALNT10 GANAB GAPT GATA3 GCDH GCFC2 GCNA GCNT2 GDF5 GDPD5 GET1-SH3BGR GIGYF2 GLI1 GLRX2 GNAO1 GNG2 GNPAT GOLM2 GPD1L GPER1 GPR132 GPR155 GPR161 GPR183 GPRASP3 GPS1 GRIN2A GRK6 GRM5 GSR GSS GSTK1 GSTM2 GTF2F1 GTF2IRD2 GUCY1B1 GVQW3 HACD3 HBE1 HDAC8 HDAC9 HDC HECTD1 HERPUD2 HEXD HFE HID1 HIKESHI HMG20A HNRNPH1 HNRNPM HOATZ HOXB3 HOXB8 HOXD8 HSFX3 HSP90AA1 HTD2 IAH1 ICA1L ID2 ID4 IFITM5 IFNA5 IFNGR1 IFRD1 IFT122 IGDCC3 IL15 IL17RE IL22 IL40 IL6R IL6ST IMMP2L IMP3 IMPDH1 INHBA INPP1 INPP4B INPP5A INPP5J INTS6 IPO5 IQGAP1 IQSEC2 IRAK1BP1 IRF5 IST1 ISYNA1 ITGAX ITIH4 JADE1 JMJD7 JUP KAT6A KAT6B KCNAB1 KCNC1 KCNH1 KCNIP2 KCNMA1 KCTD1 KDM4C KIAA0319L KLC4 KLF1 KLHL2 KRT12 KRT24 KRT27 KRTAP21-3 KTN1 LAMA3 LAT LCA5L LDHA LEAP2 LEPROT LETM2 LFNG LGALS4 LGMN LHFPL4 LIG3 LIMS2 LIN7A LINS1 LIPH LMBRD1 LOXL2 LPAR2 LRCH1 LRRC27 LRRC3C LSM1 LTBP4 LTO1 LUC7L2 LYRM1 LYVE1 LZTR1 MADCAM1 MAFK MAGI2 MAGIX MAN1C1 MAP3K3 MAP4 MAP4K4 MAPK10 MAPK8 MAPKAP1 MAPKAPK5 MAST4 MATK MATN2 MC1R MCMDC2 MDGA1 MDH1 MDM4 MECP2 MEF2B MEF2C MEIG1 MEIS3 MELK METTL15 METTL26 MFSD11 MGAM MGAT1 MGST1 MGST3 MIA MIGA1 MKNK2 MPP2 MREG MRGPRX2 MROH6 MRPL39 MRPS17 MRPS22 MSL3 MSRB1 MST1 MTA3 MTFR1 MTIF3 MTMR7 MUC1 MYADM MYB MYEF2 MYH7B MYL3 MYO1A MYOD1 MYOM2 N4BP2L2 NAA60 NACA NAGPA NAP1L5 NAPA NARS1 NASP NAV2 NBPF14 NBPF19 NBPF26 NCKAP5 NCR1 NCR3 NDUFA10 NDUFV1 NEK6 NELL2 NFE2L2 NFIA NFIB NFS1 NGEF NHLRC1 NME3 NOXO1 NPIPB11 NPIPB4 NPRL3 NR0B2 NR3C1 NRG1 NRN1 NSD1 NSMCE2 NT5C1B NTN4 NUP214 OBP2A ODC1 OGA OGDH OGG1 OR10A3 OR10J1 OR2AG2 OR4X2 OR5A2 OR5AS1 ORC5 OSBP2 OSCAR OSGEPL1 OTOR OTUD6A P2RX2 PABIR3 PACRGL PAK4 PARD6B PAX6 PBRM1 PC PCBP3 PCSK2 PCYT1A PDCD6 PDE10A PDE4D PDE6A PDGFRA PDP1 PEMT PERM1 PFKM PHF21A PHF23 PHGDH PICK1 PIGA PIGN PIGT PIN1 PINLYP PISD PITPNA PITX2 PKD1L1 PLAT PLAUR PLCB2 PLCD4 PLEKHG7 PLK5 PLN PLS1 PLXNC1 PMEL PMP22 PNPLA4 PNPLA6 PNPO PODNL1 POLD1 POLG POLR1C POLR1D POPDC2 POR PPAN-P2RY11 PPARD PPARGC1B PPFIBP2 PPP1R26 PPP1R9A PPP2R5E PPP6R2 PPT1 PRAM1 PRDM10 PRICKLE1 PRKACB PRKAG1 PRKAR1B PRKCH PROS1 PRPF39 PRRT2 PRRT4 PSD3 PSEN1 PSME3 PSME3IP1 PTBP1 PTGES3L-AARSD1 PTGIR PTPN7 PTPRC PTPRS PTRH1 PUS1 PWWP3A PYCARD PZP QTMAN RAB6B RABGAP1L RABL2B RAD17 RAD50 RAD54L RALY RAMP1 RASA4B RASSF1 RB1CC1 RBBP4 RBMY1A1 RCAN3 RCC1L RCL1 RFX2 RGS12 RGS6 RHOC RHOH RIMBP2 RINL RMDN3 RMP24 RNASEH2B RNF121 RNF13 RNF130 RNF14 RNF151 RNF31 RNF32 RNF38 RNH1 RNPC3 ROCK2 ROPN1 RPGRIP1 RPL36 RPL7 RPS3A RPS6KA1 RPS6KA3 RPS6KB1 RTBDN RTN3 RUFY3 RUNX1T1 RXFP1 S100A8 S1PR1 SAA2 SAMD14 SAP25 SATB1 SCAF8 SCAPER SCARB2 SCN1A SCN5A SCP2 SCRN1 SCT SCYGR1 SDK1 SEC11A SEC23B SELENON SELENOT SERPINA3 SERPINB2 SERPINC1 SERPIND1 SESN3 SETD7 SFI1 SFTPC SGCE SGMS2 SH2D3A SH2D7 SH3BGR SH3KBP1 SH3YL1 SHMT2 SIRAL2 SKIC8 SKIL SKP1 SLAIN1 SLC11A2 SLC19A1 SLC22A1 SLC25A22 SLC26A2 SLC26A6 SLC27A3 SLC29A2 SLC30A6 SLC30A7 SLC35A2 SLC44A3 SLC48A1 SLC49A3 SLC6A8 SMAD1 SMARCA2 SMARCAL1 SMG9 SMIM32 SMPD4 SNAP23 SNRPA1 SNRPD3 SNTN SNX27 SNX8 SON SORT1 SP140 SP2 SPATS2 SPC24 SPG7 SPHK1 SPIN3 SPINT2 SPIRE1 SPMAP1 SPON2 SPPL2B SQSTM1 SRARP SRPK3 ST3GAL3 ST7 STAC3 STAG1 STAP2 STARD6 STAT3 STAU2 STK38L STON1-GTF2A1L STPG4 STRADA STRBP STX4 SUCLA2 SUGCT SULT1B1 SULT1C2 SUMF2 SUN3 SYCE3 SYN3 SYNE2 SYNE4 TAF8 TAFA3 TAP2 TARS1 TARS2 TASP1 TBC1D1 TBC1D14 TBC1D2 TBC1D31 TBC1D5 TBCD TBX18 TCF7 TCP10L TCTN1 TDRD10 TDRD6 TEKT3 TERF2IP TEX14 TEX264 TFG TFIP11 TFR2 THOP1 THRB TIPARP TLE3 TLX2 TM7SF2 TM9SF1 TM9SF2 TMBIM1 TMBIM6 TMEM143 TMEM151A TMEM175 TMEM184A TMEM196 TMEM225B TMEM233 TMEM237 TMEM37 TMEM45B TMEM67 TMEM91 TMPRSS5 TNFRSF13C TNFRSF17 TNNT2 TNS3 TOMM5 TPCN2 TPH2 TPM3 TPRX1 TPST2 TRAP1 TRDMT1 TREX2 TRIM13 TRIM14 TRIM16 TRIM17 TRIM4 TRIO TRIQK TROAP TRPV1 TSC1 TSC22D1 TSKS TSPAN2 TSSC4 TSSK4 TTBK2 TTC13 TTC23L TTC39A TTN TUBA8 TUBB2B TUBB3 TUBGCP2 TVP23C-CDRT4 TYMP TZMP1 UBAP2L UBE2D3 UBE2F UBE2I UBL7 UCHL5 UFD1 UGP2 UGT2B7 UNC13B UPP1 USF1 USP13 USP21 USP32 USP6NL UTP15 UTY VOPP1 VPS35L VPS37B VPS8 VSTM2A WARS1 WDR13 WDR27 WDR33 WDR45 WFDC10B WLS WNT3 WNT7B WSB1 YIPF1 YIPF2 YIPF3 YPEL5 YTHDF3 ZBTB14 ZBTB18 ZC2HC1B ZC4H2 ZCCHC7 ZCCHC9 ZDHHC16 ZFAND6 ZFPM1 ZFTRAF1 ZFX ZFYVE16 ZMYM6 ZNF10 ZNF100 ZNF101 ZNF133 ZNF17 ZNF19 ZNF208 ZNF212 ZNF260 ZNF283 ZNF286A ZNF3 ZNF302 ZNF326 ZNF331 ZNF382 ZNF397 ZNF407 ZNF43 ZNF451 ZNF502 ZNF506 ZNF527 ZNF529 ZNF559 ZNF561 ZNF610 ZNF611 ZNF615 ZNF682 ZNF707 ZNF735 ZNF74 ZNF785 ZNF791 ZNF800 ZNF83 ZNF839 ZSCAN29 ZSCAN32 ZYG11B
Column: ADVS-12-e12385-s012.xlsx-mRNA_UV_cluster_3-gene_name

Genes (1033): A1BG A3GALT2 AADAC AADAT ABCA6 ABCF3 ABCG4 ACAA1 ACE2 ACER3 ACKR1 ACKR5 ACSL5 ADAM11 ADCYAP1 ADGRB2 ADGRG1 ADGRG5 ADGRV1 AGER AGTR1 AICDA AIDA AKAP13 AKAP14 AKAP7 AKTIP ALAS2 ALDH1A2 ALDH3B2 ALDH7A1 ALKBH2 ALOX5 AMMECR1L ANGPT2 ANGPTL1 ANKHD1 ANKMY1 ANKRD12 ANKRD13B ANKRD23 ANKRD34B ANO2 AP1B1 AP3B2 APBB1 APBB3 APEX1 APOL1 APOL2 AR ARAP1 ARHGAP11A ARHGAP27 ARHGAP40 ARHGEF3 ARHGEF7 ARID1A ARID3B ARL13B ARMC6 ARMC8 ART5 ARX ASAH1 ASIC3 ASMT ATF2 ATF3 ATG13 ATL2 ATMIN ATN1 ATP2A2 ATP6AP2 ATP6V0A4 ATP7B ATP9A ATXN3 AUTS2 B3GALNT1 B3GNT3 B4GALT4 BACE1 BAIAP3 BARD1 BARX1 BATF2 BAZ2A BBS1 BCAN BCL2L1 BCL2L11 BCS1L BECN2 BFSP1 BLM BMAL1 BMF BMPR1B BORA BRAF BRCA1 BRCC3 BRD2 BRINP1 BRME1 BROX BSCL2 BTK BTN2A2 BTN3A3 BTRC C19orf84 C1QTNF9B C1R C1orf162 C1orf232 C2 C2orf92 C3AR1 C3orf70 C5orf47 C7orf33 C9orf72 CA10 CA14 CABYR CACNA1G CACNA2D4 CACNB3 CACNG4 CACTIN CAPG CAPNS1 CARF CASP7 CASP8 CATSPERZ CBLB CCDC106 CCDC152 CCDC177 CCDC40 CCDC74B CCDC85C CCDC91 CCL18 CCNG1 CCNK CCNT2 CCR2 CCT7 CCT8 CD101 CD22 CD247 CD276 CD300LB CD63 CD9 CDADC1 CDC73 CDH5 CDH9 CDKL5 CEACAM1 CEACAM19 CEBPZOS CELA3B CELF2 CELF3 CENPP CEP120 CEP128 CERS4 CERS5 CERT1 CFAP276 CFAP70 CGN CHEK1 CHEK2 CHFR CHN1 CHRD CHRNA10 CHRNA7 CHTF8 CLCN1 CLDN10 CLIC1 CLN8 CLPTM1 CLSTN3 CNDP2 CNP CNTNAP5 COBL COBLL1 COL11A1 COL13A1 COL1A2 COLEC11 COX7B CP CPM CPN1 CPNE4 CPNE9 CPSF7 CRB1 CREB3L2 CREM CRHR1 CRLS1 CRYBA2 CRYBG2 CS CSAD CSMD2 CSN3 CSNK2A1 CT55 CTNNA1 CTNND1 CTNS CTSD CTTNBP2 CUX1 CUZD1 CX3CL1 CYB561A3 CYB5R2 CYB5R3 CYBC1 CYFIP1 CYP27A1 CYP2A13 CYP51A1 CYRIB DAB1 DACH1 DAG1 DCAF11 DCLRE1C DCTN1 DDIAS DDX27 DDX3X DDX60L DEFB132 DEPDC5 DEUP1 DGAT2 DGKA DGKQ DGLUCY DHRS4 DIAPH1 DIDO1 DIPK2B DLD DLG2 DLG3 DLG4 DLK1 DLK2 DLX5 DMKN DMRT3 DMTN DNAJB1 DNHD1 DNM1L DNMT3A DNPEP DOK4 DOK6 DOK7 DPEP1 DPF3 DRC7 DSE DTNBP1 DUS3L DUSP22 DYNC1LI1 DYRK2 E2F6 EDDM13 EDEM3 EFNA2 EIF2AK1 EIF3H EIF4A1 ELF5 EMC4 ENDOV ENOX2 EPB41L1 EPB41L3 EPB41L4B EPHA4 EPHA7 ERCC5 ERICH6B ERMARD ESAM ESPN ESRP1 ESRRG ETNPPL ETS1 EXO1 EXPH5 EZHIP F13B F2RL3 FABP3 FADS2 FAM107B FAM110D FAM13C FAM171A1 FAM227B FAM228B FANCL FARP2 FBXO43 FBXO44 FCHO1 FCN3 FCRL6 FCRLB FEZF1 FGD5 FGF22 FGF4 FGF8 FHL1 FIBCD1 FKRP FNDC11 FOXF2 FOXP1 FRMD3 FRMD4B FSHB FSTL5 FUBP1 FUT6 FUZ FXYD6 GABARAPL1 GABRA3 GAD1 GADD45A GAK GAL3ST4 GALNT9 GAREM1 GATD3 GBP6 GCK GDI2 GGA3 GIMAP4 GK GLT6D1 GMPPA GMPR2 GNA11 GNAI1 GNAI2 GNAL GNPDA1 GNRH2 GPI GPR146 GPR78 GRAMD1C GRB2 GRIA3 GRIP1 GRIP2 GRM3 GSDMB GSTZ1 GTPBP1 GTSF1L GUCY2F H3Y2 HAAO HABP2 HACE1 HAO1 HAVCR1 HBP1 HBQ1 HCAR1 HDAC11 HDAC5 HDLBP HDX HGD HGF HIPK1 HLA-DQB1 HMGB4 HMGCLL1 HMOX2 HOOK2 HOXD10 HOXD12 HOXD9 HSD17B14 HSD3B2 HSF4 HTR3B HTR5A IDE IDH3A IFNAR1 IFNGR1 IFT122 IGF2 IKBKB IKZF1 IL15RA IL17RD IL17REL IL1R1 IL2RA IMPDH1 INPP5A INPP5J IP6K2 IQCE IQCN IRF2 IRF3 ITGAV ITGBL1 ITIH2 ITM2C ITPRID2 ITSN2 IZUMO1R JUP KANSL1 KARS1 KATNB1 KATNBL1 KCNIP2 KCNJ15 KCNJ16 KCNT1 KCTD15 KDM2B KDM5D KDM6A KIAA0513 KIAA0930 KIAA1191 KIF15 KIF17 KLF7 KLHL3 KLK12 KPNA6 KRIT1 KRTAP11-1 KRTAP20-3 KRTAP3-2 KRTAP4-6 KRTAP4-8 L3MBTL1 LAMA3 LAT LBHD2 LCA5L LCE3D LCK LDLR LECT2 LEFTY1 LEPROTL1 LGALS3 LGALS9 LGMN LHFPL5 LHX9 LIFR LIMS2 LIPC LIPH LLGL2 LOC400499 LONRF1 LPAR2 LPIN1 LPP LRP1B LRP2BP LRRC14B LRRC37A3 LRRC49 LRRD1 LRRFIP1 LRRN2 LRRN3 LST1 LZTS2 LZTS3 MAGEA2B MAGED1 MAGEE2 MAK MAP1S MAP3K13 MAP7D2 MAPK10 MAPRE2 MARK1 MARK4 MBD6 MBNL1 MBNL2 MBP MCF2 MCFD2 MDFI MDM2 MEF2C MFSD6 MFSD8 MGP MIA2 MIGA1 MILR1 MIMS1 MIXL1 MMP20 MMRN2 MOBP MOGAT1 MON2 MORC4 MORF4L1 MORN2 MPHOSPH9 MPI MPP2 MPP3 MPRIP MR1 MRPL34 MRPL43 MSL2 MSR1 MT1B MTAP MTCL1 MTG1 MTHFD1 MTRFR MTUS1 MUTYH MXI1 MYB MYD88 MYEOV MYMK MYO15A MYO18A MYO1C MYO3A MYO5A MYO6 MYO9A NAA50 NAA60 NAA80 NANOGP8 NAP1L4 NAT10 NBEAL2 NBPF14 NBPF3 NBPF4 NDRG4 NDUFA5 NDUFB3 NEIL1 NFATC2 NFE2L1 NFIB NFU1 NHERF2 NIM1K NKAPL NLGN1 NLRP11 NLRX1 NNAT NOS3 NOTCH3 NPC2 NPIPB4 NPM2 NPRL3 NPY1R NR1H3 NR4A3 NRBP1 NRF1 NRXN2 NTAQ1 NUCB1 NUP62 NUP93 OAS1 OASL ODAD3 OLIG2 OLR1 OOSP1 OOSP4A OPA1 OR14K1 OR1M1 OR2A1 OR2A42 OR2A7 OR2J2 OR2T3 OR2T34 OR2T4 OR2V2 OR4C16 OR51M1 OR52I1 OR5L1 OR7D4 OSBPL2 OSBPL5 OSBPL8 OSTN P2RX2 P4HB PAAF1 PABIR3 PACRGL PAEP PAGE2 PAIP1 PAK3 PAN2 PAQR6 PARP6 PCBP4 PCMT1 PCNX1 PCYOX1 PDCD4 PDCD6 PDE6H PDLIM2 PEBP4 PELI2 PEX5L PGAP2 PHLDB1 PHOSPHO2 PHOX2A PIANP PIEZO1 PIGT PIK3R3 PIK3R4 PITPNA PKMYT1 PLA2G4C PLA2G6 PLA2G7 PLAUR PLEKHA1 PLEKHA4 PLEKHG2 PLEKHG5 PLIN5 PLPBP PLS1 PMP22 PNISR PNMA6E PNPLA5 PNPO PODNL1 POLI POLR1B POLR2J3 POMZP3 POR PPP1R12A PPP1R14D PPP1R2 PPP6R3 PRG2 PRICKLE1 PRKACB PRKAG1 PRKAG2 PRKAR1A PRLR PRMT1 PRMT2IP PRMT5 PRORP PRPF40B PRSS23 PRUNE2 PSEN1 PSG4 PSMG2 PSRC1 PTGES3L-AARSD1 PTPN2 PTPRZ1 PXK PYM1 PYY QARS1 QKI RAB15 RAB35 RAB37 RAB38 RAB3IL1 RAB3IP RAB40A RAB40C RAB6B RAD17 RAD21 RADIL RAMP2 RANGAP1 RAP1GAP RAPGEF3 RASGEF1A RASGRP2 RBMY1E RBPJ RCAN3 REG3G RELA REST RHBDF1 RHOXF2B RIPOR2 RLN3 RMDN2 RMP24 RNF125 RNF13 RNF183 RNF207 RNF31 RNF34 RNF4 RNF8 RNPEP RNPS1 RP1 RPGR RPH3AL RPL28 RPL37A RPS6KA3 RPS6KL1 RRN3 RSPO2 RTN4IP1 RUBCNL SAE1 SAMD3 SAMD9L SANBR SATL1 SCARA5 SCGB2A1 SCMH1 SDHA SEC61A2 SEMA4A SEMA4B SEMA6D SEPTIN8 SEPTIN9 SERP1 SERPINA5 SERPINB6 SERPINI2 SEZ6L SGCZ SGK2 SH2B1 SH2D3A SH3BGR SH3BP2 SH3BP4 SIGLEC6 SKAP1 SLAMF1 SLAMF7 SLC12A6 SLC16A3 SLC17A3 SLC17A4 SLC23A3 SLC25A19 SLC25A38 SLC29A1 SLC30A3 SLC32A1 SLC35A2 SLC35D2 SLC37A3 SLC38A11 SLC39A10 SLC39A4 SLC43A2 SLC45A4 SLC4A11 SLC4A5 SLC52A1 SLC5A6 SLC6A8 SLC7A2 SLC7A7 SLITRK4 SLTM SMARCE1 SMC2 SMG1 SMG6 SMOC2 SMPDL3B SNAPIN SNCAIP SNORC SNRNP70 SNX21 SNX30 SNX8 SOX5 SP7 SPAST SPATA21 SPATA31H1 SPATS2L SPG21 SPG7 SPINK8 SPIRE1 SPON2 SPRR2A SPRR2B SPX SRC SRD5A2 SRGAP3 SRPK1 SRRM2 SRSF1 SSU72L1 SSU72L2 SSU72L4 SSU72L6 ST3GAL3 STAT6 STEAP2 STMND1 STRADA STRIP1 STRN4 SULF1 SUOX SYNGAP1 SYNPO2L SYNPR SYT1 SYT14 SYT5 TAGLN3 TAL1 TAMM41 TAOK3 TBC1D4 TBC1D5 TBCD TBCK TCEAL4 TCF3 TCF4 TCF7L2 TCHHL1 TCTN1 TDG TDO2 TDRP TGM1 THEMIS2 TIMM10 TLK1 TLR4 TLR8 TMBIM6 TMC6 TMEM201 TMEM216 TMEM217 TMEM217B TMEM252 TMEM52 TMEM92 TMOD2 TMPRSS4 TMTC4 TNFSF18 TNNT2 TNPO2 TNS2 TNXB TP53 TP53BP1 TP53I11 TPSG1 TRAF3IP2 TRAPPC6B TRARG1 TRHR TRIM16 TRIM26 TRIM29 TRIM49 TRIM54 TRMT1 TRPM7 TRPV3 TSEN2 TSPAN14 TTC16 TTK TUNAR TXNRD3 TYW1B UBAP2L UBE2E3 UBE2K UBE4B UBL4A UBXN6 UCHL1 UGP2 UNC119 UNC79 USP17L3 USP17L4 USP22 USP3 USP32 UTP23 UTY VAV1 VAX1 VDR VOPP1 WDR31 WDR49 WDR81 WFDC1 WIZ WLS WNK2 WNT10B WNT4 WRNIP1 ZBP1 ZBTB20 ZBTB38 ZDHHC16 ZDHHC17 ZEB2 ZFAND1 ZFP30 ZFR2 ZFYVE19 ZFYVE9 ZIK1 ZMYND11 ZNF133 ZNF157 ZNF16 ZNF213 ZNF225 ZNF287 ZNF304 ZNF316 ZNF345 ZNF419 ZNF429 ZNF433 ZNF442 ZNF501 ZNF532 ZNF555 ZNF57 ZNF611 ZNF615 ZNF641 ZNF649 ZNF691 ZNF692 ZNF761 ZNF814 ZNF831 ZNF846 ZP3 ZSCAN29 ZSCAN31
Column: ADVS-12-e12385-s012.xlsx-mRNA_UV_cluster_4-gene_id

Genes (1028): A1BG A3GALT2 AADAC AADAT ABCA6 ABCF3 ABCG4 ACAA1 ACE2 ACER3 ACKR1 ACKR5 ACSL5 ADAM11 ADCYAP1 ADGRB2 ADGRG1 ADGRG5 ADGRV1 AGER AGTR1 AICDA AIDA AKAP13 AKAP14 AKAP7 AKTIP ALAS2 ALDH1A2 ALDH3B2 ALDH7A1 ALKBH2 ALOX5 AMMECR1L ANGPT2 ANGPTL1 ANKHD1 ANKMY1 ANKRD12 ANKRD13B ANKRD23 ANKRD34B ANO2 AP1B1 AP3B2 APBB1 APBB3 APEX1 APOL1 APOL2 AR ARAP1 ARHGAP11A ARHGAP11B ARHGAP27 ARHGAP40 ARHGEF3 ARHGEF7 ARID1A ARID3B ARL13B ARMC6 ARMC8 ART5 ARX ASAH1 ASIC3 ASMT ATF2 ATF3 ATG13 ATL2 ATMIN ATN1 ATP2A2 ATP6AP2 ATP6V0A4 ATP7B ATP9A ATXN3 AUTS2 B3GALNT1 B3GNT3 B4GALT4 BACE1 BAIAP3 BARD1 BARX1 BATF2 BAZ2A BBS1 BCAN BCL2L1 BCL2L11 BCS1L BECN2 BFSP1 BLM BMAL1 BMF BMPR1B BORA BRAF BRCA1 BRCC3 BRD2 BRINP1 BRME1 BROX BSCL2 BTK BTN2A2 BTN3A3 BTRC C19orf84 C1QTNF9B C1R C1orf162 C1orf232 C2 C2orf92 C3AR1 C3orf70 C5orf47 C7orf33 C9orf72 CA10 CA14 CABYR CACNA1G CACNA2D4 CACNB3 CACNG4 CACTIN CAPG CAPNS1 CARF CASP7 CASP8 CATSPERZ CBLB CCDC106 CCDC152 CCDC177 CCDC40 CCDC74B CCDC85C CCDC91 CCL18 CCNG1 CCNK CCNT2 CCR2 CCT7 CCT8 CD101 CD22 CD247 CD276 CD300LB CD63 CD9 CDADC1 CDC73 CDH5 CDH9 CDKL5 CEACAM1 CEACAM19 CEBPZOS CELA3B CELF2 CELF3 CENPP CEP120 CEP128 CERS4 CERS5 CERT1 CFAP276 CFAP70 CGN CHEK1 CHEK2 CHFR CHN1 CHRD CHRNA10 CHRNA7 CHTF8 CLCN1 CLDN10 CLIC1 CLN8 CLPTM1 CLSTN3 CNDP2 CNP CNTNAP5 COBL COBLL1 COL11A1 COL13A1 COL1A2 COLEC11 COX7B CP CPM CPN1 CPNE4 CPNE9 CPSF7 CRB1 CREB3L2 CREM CRHR1 CRLS1 CRYBA2 CRYBG2 CS CSAD CSMD2 CSN3 CSNK2A1 CT55 CTNNA1 CTNND1 CTNS CTSD CTTNBP2 CUX1 CUZD1 CX3CL1 CYB561A3 CYB5R2 CYB5R3 CYBC1 CYFIP1 CYP27A1 CYP2A13 CYP51A1 CYRIB DAB1 DACH1 DAG1 DCAF11 DCLRE1C DCTN1 DDIAS DDX27 DDX3X DDX60L DEFB132 DEPDC5 DEUP1 DGAT2 DGKA DGKQ DGLUCY DHRS4 DIAPH1 DIDO1 DIPK2B DLD DLG2 DLG3 DLG4 DLK1 DLK2 DLX5 DMKN DMRT3 DMTN DNAJB1 DNHD1 DNM1L DNMT3A DNPEP DOK4 DOK6 DOK7 DPEP1 DPF3 DRC7 DSE DTNBP1 DUS3L DUSP22 DYNC1LI1 DYRK2 E2F6 EDDM13 EDEM3 EFNA2 EIF2AK1 EIF3H EIF4A1 ELF5 EMC4 ENDOV ENOX2 EPB41L1 EPB41L3 EPB41L4B EPHA4 EPHA7 ERCC5 ERICH6B ERMARD ESAM ESPN ESRP1 ESRRG ETNPPL ETS1 EXO1 EXPH5 EZHIP F13B F2RL3 FABP3 FADS2 FAM107B FAM110D FAM13C FAM171A1 FAM227B FAM228B FANCL FARP2 FBXO43 FBXO44 FCHO1 FCN3 FCRL6 FCRLB FEZF1 FGD5 FGF22 FGF4 FGF8 FHL1 FIBCD1 FKRP FNDC11 FOXF2 FOXP1 FRMD3 FRMD4B FSHB FSTL5 FUBP1 FUT6 FUZ FXYD6 GABARAPL1 GABRA3 GAD1 GADD45A GAK GAL3ST4 GALNT9 GAREM1 GATD3 GBP6 GCK GDI2 GGA3 GIMAP4 GK GLT6D1 GMPPA GMPR2 GNA11 GNAI1 GNAI2 GNAL GNPDA1 GNRH2 GPI GPR146 GPR78 GRAMD1C GRB2 GRIA3 GRIP1 GRIP2 GRM3 GSDMB GSTZ1 GTPBP1 GTSF1L GUCY2F HAAO HABP2 HACE1 HAO1 HAVCR1 HBP1 HBQ1 HCAR1 HDAC11 HDAC5 HDLBP HDX HGD HGF HIPK1 HLA-DQB1 HMGB4 HMGCLL1 HMOX2 HOOK2 HOXD10 HOXD12 HOXD9 HSD17B14 HSD3B2 HSF4 HTR3B HTR5A IDE IDH3A IFNAR1 IFNGR1 IFT122 IGF2 IKBKB IKZF1 IL15RA IL17RD IL17REL IL1R1 IL2RA IMPDH1 INPP5A INPP5J IP6K2 IQCE IQCN IRF2 IRF3 ITGAV ITGBL1 ITIH2 ITM2C ITPRID2 ITSN2 IZUMO1R JUP KANSL1 KARS1 KATNB1 KATNBL1 KCNIP2 KCNJ15 KCNJ16 KCNT1 KCTD15 KDM2B KDM5D KDM6A KIAA0513 KIAA0930 KIAA1191 KIF15 KIF17 KLF7 KLHL3 KLK12 KPNA6 KRIT1 KRTAP11-1 KRTAP20-3 KRTAP3-2 KRTAP4-6 KRTAP4-8 L3MBTL1 LAMA3 LAT LBHD2 LCA5L LCE3D LCK LDLR LECT2 LEFTY1 LEPROTL1 LGALS3 LGALS9 LGMN LHFPL5 LHX9 LIFR LIMS2 LIPC LIPH LLGL2 LONRF1 LPAR2 LPIN1 LPP LRP1B LRP2BP LRRC14B LRRC37A3 LRRC49 LRRD1 LRRFIP1 LRRN2 LRRN3 LST1 LZTS2 LZTS3 MAGEA2B MAGED1 MAGEE2 MAK MAP1S MAP3K13 MAP7D2 MAPK10 MAPRE2 MARK1 MARK4 MBD6 MBNL1 MBNL2 MBP MCF2 MCFD2 MDFI MDM2 MEF2C MFSD6 MFSD8 MGP MIA2 MIGA1 MILR1 MIMS1 MIXL1 MMP20 MMRN2 MOBP MOGAT1 MON2 MORC4 MORF4L1 MORN2 MPHOSPH9 MPI MPP2 MPP3 MPRIP MR1 MRPL34 MRPL43 MSL2 MSR1 MT1B MTAP MTCL1 MTG1 MTHFD1 MTRFR MTUS1 MUTYH MXI1 MYB MYD88 MYEOV MYMK MYO15A MYO18A MYO1C MYO3A MYO5A MYO6 MYO9A NAA50 NAA60 NAA80 NANOGP8 NAP1L4 NAT10 NBEAL2 NBPF14 NBPF3 NBPF4 NDRG4 NDUFA5 NDUFB3 NEIL1 NFATC2 NFE2L1 NFIB NFU1 NHERF2 NIM1K NKAPL NLGN1 NLRP11 NLRX1 NNAT NOS3 NOTCH3 NPC2 NPIPB4 NPM2 NPRL3 NPY1R NR1H3 NR4A3 NRBP1 NRF1 NRXN2 NTAQ1 NUCB1 NUP62 NUP93 OAS1 OASL ODAD3 OLIG2 OLR1 OOSP1 OOSP4A OPA1 OR14K1 OR1M1 OR2A1 OR2A42 OR2A7 OR2J2 OR2T3 OR2T34 OR2T4 OR2V2 OR4C16 OR51M1 OR52I1 OR5L1 OR7D4 OSBPL2 OSBPL5 OSBPL8 OSTN P2RX2 P4HB PAAF1 PABIR3 PACRGL PAEP PAGE2 PAIP1 PAK3 PAK6 PAN2 PAQR6 PARP6 PCBP4 PCMT1 PCNX1 PCYOX1 PDCD4 PDCD6 PDLIM2 PEBP4 PELI2 PEX5L PGAP2 PHLDB1 PHOSPHO2 PHOX2A PIANP PIEZO1 PIGT PIK3R3 PIK3R4 PITPNA PKMYT1 PLA2G4C PLA2G6 PLA2G7 PLAUR PLEKHA1 PLEKHA4 PLEKHG2 PLEKHG5 PLIN5 PLPBP PLS1 PMP22 PNISR PNMA6E PNPLA5 PNPO PODNL1 POLI POLR1B POLR2J3 POMZP3 POR PPP1R12A PPP1R14D PPP1R2 PPP6R3 PRG2 PRICKLE1 PRKACB PRKAG1 PRKAG2 PRKAR1A PRLR PRMT1 PRMT2IP PRMT5 PRORP PRPF40B PRSS23 PRUNE2 PSEN1 PSG4 PSMG2 PSRC1 PTGES3L-AARSD1 PTPN2 PTPRZ1 PXK PYM1 PYY QKI RAB15 RAB35 RAB37 RAB38 RAB3IL1 RAB3IP RAB40A RAB40C RAB6B RAD17 RAD21 RADIL RAMP2 RANGAP1 RAP1GAP RAPGEF3 RASGEF1A RASGRP2 RBMY1E RBPJ RCAN3 REG3G RELA REST RFLNA RHBDF1 RHOXF2B RIPOR2 RLN3 RMDN2 RMP24 RNF125 RNF13 RNF183 RNF207 RNF31 RNF34 RNF4 RNF8 RNPEP RNPS1 RP1 RPGR RPH3AL RPL28 RPL37A RPS6KA3 RPS6KL1 RRN3 RSPO2 RTN4IP1 RUBCNL SAE1 SAMD3 SAMD9L SANBR SATL1 SCARA5 SCGB2A1 SCMH1 SDHA SEC61A2 SEMA4A SEMA4B SEMA6D SERP1 SERPINA5 SERPINB6 SERPINI2 SEZ6L SGCZ SGK2 SH2B1 SH2D3A SH3BGR SH3BP2 SH3BP4 SIGLEC6 SKAP1 SLAMF1 SLAMF7 SLC12A6 SLC16A3 SLC17A3 SLC17A4 SLC23A3 SLC25A19 SLC25A38 SLC29A1 SLC30A3 SLC32A1 SLC35A2 SLC35D2 SLC37A3 SLC38A11 SLC39A10 SLC39A4 SLC43A2 SLC45A4 SLC4A11 SLC4A5 SLC52A1 SLC5A6 SLC6A8 SLC7A2 SLC7A7 SLITRK4 SLTM SMARCE1 SMC2 SMG1 SMG6 SMOC2 SMPDL3B SNAPIN SNCAIP SNORC SNRNP70 SNX21 SNX30 SNX8 SOD2 SOX5 SPAST SPATA21 SPATA31H1 SPATS2L SPG21 SPG7 SPINK8 SPIRE1 SPON2 SPRR2A SPRR2B SPX SRC SRD5A2 SRGAP3 SRPK1 SRRM2 SRSF1 SSU72L1 SSU72L2 SSU72L4 SSU72L6 ST3GAL3 STAT6 STEAP2 STMND1 STRADA STRIP1 STRN4 SULF1 SUOX SYNGAP1 SYNPO2L SYNPR SYT1 SYT14 SYT5 TAGLN3 TAL1 TAMM41 TAOK3 TBC1D4 TBC1D5 TBCD TBCK TCEAL4 TCF3 TCF4 TCF7L2 TCHHL1 TCTN1 TDG TDO2 TDRP TGM1 THEMIS2 TIMM10 TLK1 TLR4 TLR8 TMBIM6 TMC6 TMEM201 TMEM216 TMEM217 TMEM252 TMEM52 TMEM92 TMOD2 TMPRSS4 TMTC4 TNFSF18 TNNT2 TNPO2 TNS2 TNXB TP53 TP53BP1 TP53I11 TPSG1 TRAF3IP2 TRAPPC6B TRARG1 TRHR TRIM16 TRIM26 TRIM29 TRIM49 TRIM54 TRMT1 TRPM7 TRPV3 TSEN2 TSPAN14 TTC16 TTK TUNAR TXNRD3 TYW1B UBAP2L UBE2E3 UBE2K UBE4B UBL4A UBXN6 UCHL1 UGP2 UNC119 UNC79 USP17L3 USP17L4 USP22 USP32 UTP23 UTY VAV1 VAX1 VDR VOPP1 WDR31 WDR49 WDR81 WFDC1 WIZ WLS WNK2 WNT10B WNT4 WRNIP1 ZBP1 ZBTB20 ZBTB38 ZDHHC16 ZDHHC17 ZEB2 ZFAND1 ZFP30 ZFR2 ZFYVE19 ZFYVE9 ZIK1 ZMYND11 ZNF133 ZNF157 ZNF16 ZNF213 ZNF225 ZNF287 ZNF304 ZNF316 ZNF345 ZNF419 ZNF429 ZNF433 ZNF442 ZNF501 ZNF532 ZNF555 ZNF57 ZNF611 ZNF615 ZNF641 ZNF649 ZNF691 ZNF692 ZNF761 ZNF814 ZNF831 ZNF846 ZP3 ZSCAN29 ZSCAN31
Column: ADVS-12-e12385-s012.xlsx-mRNA_UV_cluster_4-gene_name

Paper: PMC12376587 (part 3 of 6)
